Source: Rummagene, which extracts columns of genes from supplementary tables. Genes are given as human symbols even where the study used another organism, and not in the table's order.

Genes (23): MYC PIM1 MMP9 WNT5A RUNX2 TLR7 AHR MAPK14 SP7 GAP43 DUSP1 HEY1 PTN LOX NLRP3 CX3CR1 RUNX1 CXCL12 COL1A2 CD34 VEGFA COL1A1 CXCL2
Column: fphar-12-730587.nxml--Gene
Caption: experimentally validated key gene-related miRNAs targeting at above OA-related key genes by using miRTarBase (**Table 5**)  List of miRNAs targeting at knee OA-related key genesAHRHEY1CXCL12MMP9RUNX1GAP43PTNPIM1VEGFAMYCRUNX2COL1A1WNT5ASP7TLR7NLRP3LOXCX3CR1DUSP1CXCL2MAPK14CD34COL1A2

Genes (5): PECAM1 COL1A1 CXCL12 MAPK14 CD34
Column: fphar-12-730587.nxml--Gene_1

Genes (5): WNT5A COL1A2 SP7 FGF13 TLR7
Column: fphar-12-730587.nxml--Gene_2

Genes (5): VWF NLRP3 LOX CX3CR1 CD163
Column: fphar-12-730587.nxml--Gene_3

Genes (5): ACTA2 MSX1 CXCL2 DUSP1 HEY1
Column: fphar-12-730587.nxml--Gene_4

Paper: PMC8419250
